Paper: PMC10806756
Source: Rummagene, which extracts columns of genes from supplementary tables. Genes are given as human symbols even where the study used another organism, and not in the table's order.

Column: main.nxml-Table_2-Gene
Genes (13): ARHGAP27, ARL17A, ARL17B, CRHR1, FMNL1, KANSL1, KAT8, LRRC37A2, MAPT, PLEKHM1, PRSS36, SPPL2C, WNT3

Column: mmc1.pdf-1-Gene; mmc3.pdf-9-Gene
Genes (15): ARHGAP27, ARL17A, ARL17B, CRHR1, FMNL1, IDUA, KANSL1, KAT8, LRRC37A2, MAPT, PLEKHM1, PRSS36, SPPL2C, TMEM175, WNT3

Column: mmc1.pdf-2-Gene; mmc3.pdf-10-Gene
Genes (10): ARL17B, FMNL1, IDUA, KAT8, LRRC37A2, PLEKHM1, PRSS36, SPPL2C, TMEM175, WNT3

Column: mmc1.pdf-4-Gene; mmc1.pdf-4-Gene_1; mmc2.xlsx-S8_-_Novel_Class_Genes-Gene; mmc3.pdf-12-Gene; mmc3.pdf-12-Gene_1
Genes (41): ACE, ADAM10, APH1B, BST1, CD38, CDSN, CHRNE, CKM, CLU, CR1, CRHR1, DNTT, EGFR, EPHA1, EPHB4, EPHX2, ERCC2, FBXL19, FCER1G, GAK, GPNMB, HSD3B7, INPP5D, ITGAX, KAT8, MAT1A, MICB, MINK1, MS4A2, NDUFS2, POU5F1, PSMC3, PSORS1C1, RABEP1, SLC44A4, SNCA, STAG3, STK39, STX1B, STX4, VKORC1

Column: mmc2.xlsx-S4_-_Significant_Genes-Gene
Genes (158): ACE, ACMSD, ADAM10, ADORA2B, AGFG2, AIF1, ANXA11, APH1B, APOC1, APOC2, APOC4, ARHGAP27, ARL17A, ARL17B, ATF6B, BCKDK, BST1, BTNL2, C17orf107, C9orf72, CASS4, CCDC158, CCNE2, CD2AP, CD38, CDSN, CEACAM19, CELF1, CFAP119, CHRNE, CKM, CLU, COPS6, CPLX1, CPSF3, CR1, CRHR1, CYP21A2, DCAKD, DGKQ, DNTT, DOC2A, DYDC1, DYDC2, EFNA3, EFNA4, EGFR, EPDR1, EPHA1, EPHB4, EPHX2, ERCC2, EXOC3L2, FAM131B, FBXL19, FCER1G, FMNL1, FNBP4, G2E3, GAK, GIGYF1, GPC2, GPNMB, GRN, HIP1R, HS3ST1, HSD3B7, IDUA, IGSF9B, INO80E, INPP5D, ITGAX, KANSL1, KAT8, KCNN4, KCTD13, KIF1C, LACTB, LLGL1, LRRC37A, LRRC37A2, LRRFIP2, MAPT, MAT1A, MEPCE, MICB, MINK1, MMRN1, MS4A2, MS4A3, MS4A4A, MS4A6A, MTMR2, NDUFAF6, NDUFS2, NUP42, PCGF3, PILRA, PILRB, PLEKHM1, POLR2E, POU5F1, PPP4C, PRDM7, PRSS36, PSMC3, PSORS1C1, PVRIG, RAB8B, RABEP1, REXO1, SCFD1, SCIMP, SETD1A, SFTA2, SHROOM3, SLC44A4, SNCA, SNX31, SPI1, SPPL2C, SRCAP, STAG3, STH, STK39, STX1B, STX4, TAS2R60, TMEM106B, TMEM163, TMEM175, TNXB, TOMM40, TREM2, TREML2, TRIM10, TRIM27, TRIM31, TRIM40, TSBP1, TSPAN14, UFSP1, USP6NL, VKORC1, WDR81, WNT3, YPEL3, ZAN, ZBED11, ZFP57, ZKSCAN3, ZNF232, ZNF311, ZNF45, ZNF646, ZNF668, ZSCAN9, ZSWIM7

Column: mmc2.xlsx-S5_-_Genes_Significant_in_3_Dis-Gene
Genes (5): ARHGAP27, ARL17A, CRHR1, KANSL1, MAPT

Column: mmc2.xlsx-S7_-_MA_Replicated_Hits-Gene; mmc2.xlsx-S7_-_MA_Replicated_Hits-probeID
Genes (9): ARHGAP27, ARL17A, GPNMB, KANSL1, LRRC37A2, PILRA, PILRB, PRSS36, ZNF232

Column: mmc2.xlsx-S11_-_Difficult_Class_Genes-Gene; mmc2.xlsx-S12_-_Difficult_Gene_Networks-Gene
Genes (114): ACMSD, AGFG2, AIF1, ANXA11, APOC1, APOC2, APOC4, ARHGAP27, ARL17A, ARL17B, ATF6B, BCKDK, BTNL2, C17orf107, C9orf72, CASS4, CCDC158, CCNE2, CD2AP, CEACAM19, CELF1, CFAP119, COPS6, CPLX1, CPSF3, CYP21A2, DCAKD, DGKQ, DOC2A, DYDC1, DYDC2, EFNA3, EFNA4, EPDR1, EXOC3L2, FAM131B, FMNL1, FNBP4, G2E3, GIGYF1, GPC2, GRN, HIP1R, HS3ST1, IDUA, IGSF9B, INO80E, KANSL1, KCTD13, KIF1C, LACTB, LLGL1, LRRC37A, LRRC37A2, LRRFIP2, MEPCE, MMRN1, MS4A3, MS4A4A, MS4A6A, MTMR2, NDUFAF6, NUP42, PCGF3, PILRA, PILRB, PLEKHM1, POLR2E, PPP4C, PRDM7, PRSS36, PVRIG, RAB8B, REXO1, SCFD1, SCIMP, SETD1A, SFTA2, SHROOM3, SNX31, SPI1, SPPL2C, SRCAP, STH, TAS2R60, TMEM106B, TMEM163, TMEM175, TNXB, TOMM40, TREM2, TREML2, TRIM10, TRIM27, TRIM31, TRIM40, TSBP1, TSPAN14, UFSP1, USP6NL, WDR81, WNT3, YPEL3, ZAN, ZBED11, ZFP57, ZKSCAN3, ZNF232, ZNF311, ZNF45, ZNF646, ZNF668, ZSCAN9, ZSWIM7

Column: mmc2.xlsx-S12_-_Difficult_Gene_Networks-Network_Partners
Genes (15): AKT1, BCKDHA, CNOT9, DVL3, EPHA5, FOXP1, GTF2F2, HSPA5, JMJD6, LPL, PRKCI, RAC1, SBF1, SH3GL3, TNFRSF1A
